Paper: PMC13587387
Gene lists read by software from the paper's tables and supplementary files (Rummagene). Names were converted to human gene symbols, whatever the organism studied; row order is not kept.

Column: v1.xml-Table_1-Gene
Genes (24): ATP13A2, DCTN1, SNCA, CHCHD2, VPS35, MAPT, FBXO7, PRKN, GBA1, ITSN1, PLA2G6, SYNJ1, PSAP, LRRK2, VPS13C, NR4A2, PARK7, RAB32, RAB39B, DNAJC6, GCH1, PINK1, ATXN2, DNAJC13
